Paper: PMC7510315
Source: Rummagene, which extracts columns of genes from supplementary tables. Genes are given as human symbols even where the study used another organism, and not in the table's order.

Column: 12935_2020_1552_MOESM8_ESM.xlsx-Table_S3_a-Table_S3_a_this_table_gives_the_top_300_differentially_expressed_genes_between_three_classes_defined_by_NMF_clustering_algorithm
Caption: signature genes are extracellular matrix organization, hemostasis, and VEGF associated pathways, etc. (Additional file **8**)  Additional file 8: Table S3. a: this table gives the top 300 differentially expressed genes between three classes defined by NMF clustering algorithm. b: this table contains top 20 significantly enriched Reactome pathways in the top 300 differentially expressed genes between three classes defined by NMF clustering algorithm. c: this table summarizes the molecular classification of ccRCC samples in both Chinese and TCGA datasets
Genes (297): A2M, ABCC3, ACACB, ACE2, ADGRA2, ADGRF5, ADGRL4, ALDH1L1, ALPK2, AMFR, ANGPT2, ANK3, APLNR, APOLD1, AQP1, AQP9, ARL4C, ASPG, ATP11A, ATP6V1A, ATP6V1H, BACE2, BASP1, BCL2, BGN, BIRC3, BTNL9, C16orf89, C1R, C1orf122, CA9, CALCRL, CAV1, CAVIN1, CAVIN2, CD34, CD44, CD82, CD93, CDCP1, CDH13, CDH2, CDH5, CDH6, CDHR5, CDIP1, CDS2, CFTR, CLCN5, CLCN7, CLDN2, CLEC14A, CLEC18A, CLEC18B, CLEC2B, CLTRN, CNPPD1, COBLL1, COL15A1, COL6A2, COXFA4L2, COXFA4L3, CPE, CRIP2, CSPG4, CUBN, CX3CL1, CXCL5, CXCL8, CYP2J2, CYP4A11, DAPK1, DIPK2B, DLL4, DOCK9, DPYSL3, DUSP1, EDN1, EDNRB, EFHD1, EFNB2, EGFL7, EHD2, ELOVL7, EMP1, ENG, ENPP3, EPAS1, ERBB3, ESAM, ESM1, ETS1, F2R, FAM20A, FCGR2B, FGA, FHL2, FLT1, FLT4, FPR1, FZD1, FZD4, G0S2, GALNT2, GBA3, GBP4, GFPT2, GJA1, GLB1, GLYATL1, GOT1, GPHN, GSDME, GUCY1A1, HAO2, HCAR2, HCAR3, HEG1, HHATL, HHLA2, HMGCS2, HP, HSPG2, ICAM1, ID1, ID3, IFI44L, IFITM1, IGFBP1, IGFN1, IKBIP, INF2, INPP5J, INSR, IRX3, ITGA5, ITPKA, ITPR3, ITPRIP, JAG1, KDELR3, KDR, KIF2A, KLF2, KLK4, LAMA4, LAMB3, LBP, LDB2, LGMN, LIF, LILRB4, LIMK1, LOXL2, LRRK2, LRRN2, LY6E, MAGI1, MAN1C1, MAP7, MAPT, MCAM, MELTF, MGAM, MINDY1, MLANA, MMP12, MMP9, MMRN2, MTURN, MYO1B, NCAM1, NDRG2, NEBL, NES, NHERF2, NID1, NOMO1, NOMO3, NOTCH3, NOTCH4, NPR3, NR3C2, NRP1, NTN4, NUPR1, OLFML2A, OMG, OXCT1, PCSK6, PDGFD, PDGFRB, PDPN, PECAM1, PFKFB2, PFKM, PHKA1, PI3, PKHD1, PLAUR, PLIN4, PLOD2, PLPP1, PLTP, PLVAP, PODXL, PON2, PPIF, PPM1H, PPP1R18, PPP1R1A, PTPRB, PVALB, PXK, PYGB, QSOX1, RAMP3, RARRES1, RESF1, RGCC, RGS5, RHOBTB2, ROBO4, RUNX1, S100A10, S1PR1, SAA1, SAA2, SCGN, SCN4B, SEMA4B, SEMA5B, SEMA6A, SEMA6B, SEPHS2, SERPINA3, SERPINE1, SHANK3, SLC10A2, SLC13A1, SLC13A3, SLC16A12, SLC17A3, SLC17A4, SLC22A12, SLC25A5, SLC27A2, SLC2A3, SLC38A5, SLC5A1, SLC5A12, SLC6A19, SLC6A3, SLC6A6, SLC7A5, SLC7A8, SLCO2A1, SMPD1, SNTA1, SPOCK1, SPP1, SPRY1, SPRY4, ST6GAL1, STEAP3, TAGLN2, TCF4, TCN1, TFPI2, TGFB1, TGFBI, TGFBR2, TGM2, TIMP1, TIMP3, TM4SF1, TMEM204, TMEM45A, TMSB10, TNFRSF6B, TPM4, TREM1, TRIB3, TRIM63, TRPM8, TSPAN7, TUBB3, UACA, UCHL1, UGT2A3, VCAM1, VEGFA, VIM, VWA1, WFS1, ZNF106, ZNF395

Column: 12935_2020_1552_MOESM2_ESM.xlsx-Table_S1_a-Unnamed_7; 12935_2020_1552_MOESM2_ESM.xlsx-Table_S1_a-Unnamed_45
Caption: for the vast majority of important ccRCC variant genes, such as VHL, BAP1 and SETD**2**  Additional file 2: Table S1. a: this table gives the detailed information for detected driver mutation in CccRCC dataset. b: this table gives RT-PCR and Sanger sequencing validation of computational predicted PBRM1 somatic mutations from RNA-Seq technology. Confirmed somatic mutation are highlighted in yellow
Genes (74): AFDN, APC, ARID1B, ASXL1, ATM, ATR, BAP1, BARD1, BLM, CDK12, CDKN1B, CEBPA, CHD4, CHEK2, CIC, DDR2, DNM2, EGFR, ERBB2, ERBB3, EXT2, FANCE, FANCG, FAT1, FBXW7, FGFR4, FH, FLT4, GATA2, GNAS, GOLGA5, JAK3, KAT6B, KDR, KLF6, KMT2C, MAP2K1, MECOM, MET, MSH6, MTOR, MYH11, MYH9, NBN, NCOR1, NCOR2, NDRG1, NUP98, PBRM1, PER1, PIK3CA, PIK3CB, PLCG1, PMS2, POLE, PPM1D, PRDM1, PRF1, PTCH1, PTEN, PTPRB, SETD2, SH2B3, SMARCA4, TCF12, TCF7L2, TET2, TGFBR2, TP53, TRAF7, TRRAP, TSC1, VHL, XPC

Column: 12935_2020_Article_1552.nxml--Gene
Caption: for the vast majority of important ccRCC variant genes, such as VHL, BAP1 and SETD**2**  The frequencies of driver mutation genes in CccRCC and TCGA datasetsVHLBAP1NCOR2SETD2PBRM1ATMERBB3NBNDNM2PTENKMT2CGOLGA5MTORFAT1PTCH1MSH6PTPRBEXT2APCKDRXPCTSC1FGFR4SH2B3TGFBR2FANCEPIK3CATP53POLECHD4SMARCA4ATRCDK12TET2CHEK2EGFRBLMFLT4GNASMYH11TRRAPNCOR1PIK3CBFBXW7GATA2KAT6BMLLT4TCF12ERBB2ARID1BASXL1CICJAK3MECOMNUP98PER1BARD1DDR2METNDRG1FANCGPLCG1PMS2PRF1CEBPAMAP2K1MYH9PRDM1TCF7L2FHCDKN1BKLF6PPM1DTRAF7KDM5CARID1AMALAT1FGFR3ABL2BCL6CDK4CDH1PALB2FANCF
Genes (83): ABL2, AFDN, APC, ARID1A, ARID1B, ASXL1, ATM, ATR, BAP1, BARD1, BCL6, BLM, CDH1, CDK12, CDK4, CDKN1B, CEBPA, CHD4, CHEK2, CIC, DDR2, DNM2, EGFR, ERBB2, ERBB3, EXT2, FANCE, FANCF, FANCG, FAT1, FBXW7, FGFR3, FGFR4, FH, FLT4, GATA2, GNAS, GOLGA5, JAK3, KAT6B, KDM5C, KDR, KLF6, KMT2C, MAP2K1, MECOM, MET, MSH6, MTOR, MYH11, MYH9, NBN, NCOR1, NCOR2, NDRG1, NUP98, PALB2, PBRM1, PER1, PIK3CA, PIK3CB, PLCG1, PMS2, POLE, PPM1D, PRDM1, PRF1, PTCH1, PTEN, PTPRB, SETD2, SH2B3, SMARCA4, TCF12, TCF7L2, TET2, TGFBR2, TP53, TRAF7, TRRAP, TSC1, VHL, XPC

Column: 12935_2020_1552_MOESM3_ESM.xlsx-Table_S2-Unnamed_3
Caption: ACE2-PIR fusion, revealed their association with apoptosis, cancer suppression and metastasis, etc. (Additional file **3**)  Additional file 3: Table S2. This table contains detailed information on detected gene fusion events discovered in 55 CccRCC tumor samples
Genes (30): ACE2, ACYP1, AKAP8L, AP1G1, ARRDC3, ART4, BICDL2, BLTP3B, CCDC50, CD81, CDK5RAP2, CLCN3, CNTLN, CP, CTDSP1, DENND4A, EFCAB7, GOLT1A, KISS1R, LAMTOR5, LMO1, NUP37, PAPSS2, PODXL, RBCK1, SEMA5B, SH2B3, SLC16A12, SMIM3, TADA2B

Column: 12935_2020_1552_MOESM3_ESM.xlsx-Table_S2-Unnamed_7
Genes (29): ANKS1B, ARID3A, BRD4, CAB39, CCDC39, CMC4, COL6A6, CUX2, HCFC1R1, IRGM, KISS1, LIPA, MEGF11, MLH3, MTCP1, NEK1, NGDN, PGM1, PIR, PLXNA4, PTEN, RIC3, SLC16A4, SMCO3, SORCS2, TRIB3, TSSC4, WASHC3, ZNF423
